Paper: PMC7346642
Gene lists read by software from the paper's tables and supplementary files (Rummagene). Names were converted to human gene symbols, whatever the organism studied; row order is not kept.

Column: 13073_2020_754_MOESM2_ESM.xlsx-Table_S1-Unnamed_1; 13073_2020_754_MOESM2_ESM.xlsx-Table_S7-Unnamed_1; 13073_2020_754_MOESM2_ESM.xlsx-Table_S15-Unnamed_1; 13073_2020_754_MOESM2_ESM.xlsx-Table_S16-Unnamed_1; 13073_2020_754_MOESM2_ESM.xlsx-Table_S17-Unnamed_1
Caption: 0.8 years. Following quality control, 1017 samples remained. Plasma samples were analysed using a 9**2**  Additional file 2: Supplementary Tables. The association of pre-adjusted protein levels with biological and technical covariates. Protein levels were adjusted for age, sex, array plate and four genetic principal components (population structure) prior to analyses. Significant associations are emboldened. (Table S1). pQTLs associated with inflammatory biomarker levels from Bayesian penalised regression model (Posterior Inclusion Probability > 95%). (Table S2). All pQTLs associated with inflammatory biomarker levels from ordinary least squares regression model (P < 7.14 × 10− 10). (Table S3). Summary of lambda values relating to ordinary least squares GWAS and EWAS performed on inflammatory protein levels (n = 70) in Lothian Birth Cohort 1936 study. (Table S4). Conditionally significant pQTLs associated with inflammatory biomarker levels from ordinary least squares regression model (P < 7.14 × 10− 10). (Table S5). Comparison of variance explained by ordinary least squares and Bayesian penalised regression models for concordantly identified SNPs. (Table S6). Estimate of heritability for blood protein levels as well as proportion of variance explained attributable to different prior mixtures. (Table S7). Comparison of heritability estimates from Ahsan et al. (maximum likelihood) and Hillary et al. (Bayesian penalised regression). (Table S8). List of concordant SNPs identified by linear model and Bayesian penalised regression and whether they have been previously identified as eQTLs. (Table S9). Bayesian tests of colocalisation for cis pQTLs and cis eQTLs. (Table S10). Sherlock algorithm: Genes whose expression are putatively associated with circulating inflammatory proteins that harbour pQTLs. (Table S11). CpGs associated with inflammatory protein biomarkers as identified by Bayesian model (Bayesian model; Posterior Inclusion Probability > 95%). (Table S12). CpGs associated with inflammatory protein biomarkers as identified by linear model (limma) at P < 5.14 × 10− 10. (Table S13). CpGs associated with inflammatory protein biomarkers as identified by mixed linear model (OSCA) at P < 5.14 × 10− 10. (Table S14). Estimate of variance explained for blood protein levels by DNA methylation as well as proportion of explained attributable to different prior mixtures - BayesR+. (Table S15). Comparison of variance in protein levels explained by genome-wide DNA methylation data by mixed linear model (OSCA) and Bayesian penalised regression model (BayesR+). (Table S16). Variance in circulating inflammatory protein biomarker levels explained by common genetic and methylation data (joint and conditional estimates from BayesR+). Ordered by combined variance explained by genetic and epigenetic data - smallest to largest. Significant results from t-tests comparing distributions for variance explained by methylation or genetics alone versus combined estimate are e [...]
Genes (44): ADA, AXIN1, CCL11, CCL19, CCL20, CCL23, CCL25, CCL28, CCL3, CCL4, CD244, CD40, CD5, CD6, CDCP1, CST5, CX3CL1, CXCL1, CXCL10, CXCL11, CXCL5, CXCL6, CXCL8, CXCL9, DNER, HGF, IL10, IL18, IL6, IL7, KITLG, LTA, OSM, SIRT2, SLAMF1, STAMBP, SULT1A1, TNFRSF11B, TNFRSF9, TNFSF10, TNFSF11, TNFSF12, TNFSF14, VEGFA

Column: 13073_2020_754_MOESM2_ESM.xlsx-Table_S2-Unnamed_7
Genes (12): ADA, CCL25, CCL8, CD6, CST2, CXCL5, FGF5, FUT2, IL10RB, IL15RA, IL18RAP, LTA

Column: 13073_2020_754_MOESM2_ESM.xlsx-Table_S4-Unnamed_1
Genes (43): ADA, AXIN1, CCL11, CCL19, CCL20, CCL23, CCL25, CCL28, CCL3, CCL4, CD244, CD40, CD5, CD6, CDCP1, CST5, CXCL1, CXCL10, CXCL11, CXCL5, CXCL6, CXCL8, CXCL9, DNER, HGF, IL10, IL18, IL6, IL7, KITLG, LTA, OSM, SIRT2, SLAMF1, STAMBP, SULT1A1, TNFRSF11B, TNFRSF9, TNFSF10, TNFSF11, TNFSF12, TNFSF14, VEGFA

Column: 13073_2020_754_MOESM2_ESM.xlsx-Table_S5-Unnamed_15
Genes (15): ADA, CCL25, CCL8, CD40, CD6, CST2, CXCL5, CXCL6, FGF21, FGF5, IL10RB, IL15RA, IL18R1, LTA, SLC9A4

Column: 13073_2020_754_MOESM2_ESM.xlsx-Table_S6-Unnamed_6
Genes (10): ADA, CCL25, CCL8, CD6, CST2, CXCL5, FGF5, IL10RB, IL18RAP, LTA

Column: 13073_2020_754_MOESM2_ESM.xlsx-Table_S10-Unnamed_1
Genes (8): CCL25, CD6, CST5, CXCL5, CXCL6, IL10RB, IL18R1, LTA

Column: 13073_2020_754_MOESM2_ESM.xlsx-Table_S10-Unnamed_2
Genes (8): CCL25, CD6, CST5, CXCL5, CXCL6, IL10RB, IL18R1, TNF

Column: 13073_2020_754_MOESM2_ESM.xlsx-Table_S11-Unnamed_1
Genes (8): ADA, BCL7A, CD1B, CD1E, LILRA1, LILRA2, SYS1, TNRC6A

Column: 13073_2020_754_MOESM2_ESM.xlsx-Table_S11-Unnamed_8
Genes (7): CARD8, CCL25, MAP2K1, ORMDL1, SPHK2, TGS1, TMEM68

Column: 13073_2020_754_MOESM2_ESM.xlsx-Table_S11-Unnamed_15
Genes (5): CD6, GRB2, MIF4GD, NEDD4, TNRC6A

Column: 13073_2020_754_MOESM2_ESM.xlsx-Table_S11-Unnamed_22
Genes (5): CD101, CST5, PSRC1, PTPN1, TDP1

Column: 13073_2020_754_MOESM2_ESM.xlsx-Table_S11-Unnamed_29
Genes (8): COX14, CXCL5, IRS1, L3MBTL2, PAAF1, PF4V1, PLCB1, TEF

Column: 13073_2020_754_MOESM2_ESM.xlsx-Table_S11-Unnamed_36
Genes (6): ACTA2, CXCL6, F13A1, KYAT1, METTL13, PF4V1

Column: 13073_2020_754_MOESM2_ESM.xlsx-Table_S11-Unnamed_50
Genes (5): ARPC2, IFNAR1, IL10RB, PNKD, YWHAH

Column: 13073_2020_754_MOESM2_ESM.xlsx-Table_S11-Unnamed_85
Genes (10): C4A, CAPN12, DIP2B, GRB2, HLA-C, MIF4GD, MRPS7, NOTCH4, NUP85, TCF19

Column: 13073_2020_754_MOESM2_ESM.xlsx-Table_S12-Unnamed_3
Genes (5): AHRR, DUSP6, IL18RAP, NLRC5, SLC7A11

Column: 13073_2020_754_MOESM2_ESM.xlsx-Table_S13-Unnamed_1
Genes (6): CCL11, CXCL10, CXCL9, FGF21, IL18R1, TNFRSF11B

Column: 13073_2020_754_MOESM2_ESM.xlsx-Table_S13-Unnamed_3
Genes (5): AHRR, IL18RAP, LARS2, NLRC5, SLC7A11

Column: 13073_2020_754_MOESM2_ESM.xlsx-Table_S19-Unnamed_1
Genes (8): ADA, CCL25, CD6, CST5, CXCL5, CXCL6, IL12B, LTA
